Paper: PMC2741003
Source: Rummagene, which extracts columns of genes from supplementary tables. Genes are given as human symbols even where the study used another organism, and not in the table's order.

Column: v1.xml-Table_1-Protein
Genes (12): PRELP, ASPN, BGN, TSKU, KERA, NYX, CHAD, PODN, ECM2, LUM, DCN, FMOD

Column: v1.xml-Table_1-Gene
Genes (17): CHAD, EPYC, LUM, PODNL1, PODN, PRELP, ASPN, OPTC, FMOD, NYX, OGN, KERA, OMD, ECM2, BGN, TSKU, DCN
